Paper: PMC7574675
Source: Rummagene, which extracts columns of genes from supplementary tables. Genes are given as human symbols even where the study used another organism, and not in the table's order.

Column: 705_2020_Article_4845.nxml--Hubs
Caption: the hub–non bottleneck nodes are Hsp90AA1, HspA2, HspA8, TRAP1, HspA5, HspH1, and HspA4l (Table **3**)  Topological centrality analysis of the proposed PPI network for 7 dpi samplesHSP90AB1DNAJC10HSP90B1HSP90AA1PIKFYVETRAP1HSPA2HSPA8HSPD1
Genes (10): GART, EPRS1, HSPD1, HSP90AA1, MTHFD1L, MTHFD2, MTHFD1, SUGT1, HSP90B1, HSP90AB1

Column: 705_2020_Article_4845.nxml--Betweenness
Genes (9): HSP90AB1, DNAJC10, ACLY, LRRK2, ACACB, ACACA, LRRK1, HSP90B1, TUBB6

Column: 705_2020_Article_4845.nxml--Stress
Genes (9): ACACB, CCT2, HSPD1, ACLY, PIKFYVE, DNAJC10, ACACA, CCT4, HSP90AB1

Column: 705_2020_Article_4845.nxml--Closeness
Genes (9): HSP90AA1, PIKFYVE, HSPD1, HSPA2, HSP90B1, HSPA8, DNAJC10, TRAP1, HSP90AB1

Column: 705_2020_Article_4845.nxml--Hub
Genes (9): HSPA2, HSPA4L, HSP90AB1, HSP90AA1, TRAP1, HSPH1, HSPA5, HSP90B1, HSPA8
